Paper: PMC2897047
Gene lists read by software from the paper's tables and supplementary files (Rummagene). Names were converted to human gene symbols, whatever the organism studied; row order is not kept.

Column: v1.xml-Table_2-Gene
Genes (15): ADAMTS2, IL1RN, IL4R, P2RY12, MPO, ITGB4, ICAM1, APCS, CRP, TFPI, ITGA4, CAT, SELP, TNFSF10, IL6R
